Paper: PMC7705019 (part 1 of 2)
Gene lists read by software from the paper's tables and supplementary files (Rummagene). Names were converted to human gene symbols, whatever the organism studied; row order is not kept.

Column: 41467_2020_19949_MOESM11_ESM.xlsx-Supplementary_Data_8-Unnamed_13
Caption: −1, ≥ 1, or = 2, respectively. Significantly recurrent focal CNV regions (Supplementary Data **8**)  Supplementary Data 8
Genes (32): ANXA2R, C6, C7, C9, CARD6, CCDC152, CCL28, CPLANE1, DAB2, EGFLAM, FBXO4, FYB1, GDNF, GHR, HMGCS1, LIFR, MROH2B, NIM1K, NIPBL, NUP155, OSMR, OXCT1, PLCXD3, PRKAA1, PTGER4, RICTOR, RIMOC1, RPL37, SELENOP, TTC33, WDR70, ZBTB35

Column: 41467_2020_19949_MOESM11_ESM.xlsx-Supplementary_Data_8-Unnamed_16
Caption: −1, ≥ 1, or = 2, respectively. Significantly recurrent focal CNV regions (Supplementary Data **8**)  Supplementary Data 8
Genes (65): ADAMTSL4, ANP32E, ANXA9, APH1A, ARNT, BNIPL, C1orf54, C1orf56, C2CD4D, CA14, CDC42SE1, CELF3, CERS2, CGN, CIART, CTSK, CTSS, ECM1, ENSA, GABPB2, GOLPH3L, HORMAD1, LINGO4, LYSMD1, MCL1, MINDY1, MLLT11, MRPL9, MRPS21, MTMR11, OAZ3, OTUD7B, PI4KB, PIP5K1A, PLEKHO1, POGZ, PRPF3, PRUNE1, PSMB4, PSMD4, RFX5, RIIAD1, RORC, RPRD2, S100A10, S100A11, SCNM1, SELENBP1, SEMA6C, SETDB1, SF3B4, SNX27, SV2A, TARS2, TCHHL1, TDRKH, THEM4, THEM5, TIPE2, TMOD4, TNFAIP8L2-SCNM1, TUFT1, VPS45, VPS72, ZNF687

Column: 41467_2020_19949_MOESM11_ESM.xlsx-Supplementary_Data_8-Unnamed_17
Caption: −1, ≥ 1, or = 2, respectively. Significantly recurrent focal CNV regions (Supplementary Data **8**)  Supplementary Data 8
Genes (21): ARHGEF39, CA9, CCDC107, CD72, CIMIP2B, CREB3, FAM221B, GBA2, HINT2, MSMP, NPR2, OR13J1, RGP1, RUSC2, SIT1, SPAG8, TESK1, TLN1, TMEM8B, TPM2, UNC13B

Column: 41467_2020_19949_MOESM11_ESM.xlsx-Supplementary_Data_8-Unnamed_20
Caption: −1, ≥ 1, or = 2, respectively. Significantly recurrent focal CNV regions (Supplementary Data **8**)  Supplementary Data 8
Genes (14): BLK, CTSB, DEFB130A, DEFB134, DEFB135, DEFB136, FAM167A, FAM86B1, FAM86B2, FDFT1, GATA4, NEIL2, USP17L2, ZNF705D

Column: 41467_2020_19949_MOESM11_ESM.xlsx-Supplementary_Data_8-Unnamed_22
Caption: −1, ≥ 1, or = 2, respectively. Significantly recurrent focal CNV regions (Supplementary Data **8**)  Supplementary Data 8
Genes (5): CIB1, GDPGP1, IDH2, SEMA4B, ZNF710

Column: 41467_2020_19949_MOESM11_ESM.xlsx-Supplementary_Data_8-Unnamed_25
Caption: −1, ≥ 1, or = 2, respectively. Significantly recurrent focal CNV regions (Supplementary Data **8**)  Supplementary Data 8
Genes (18): ACTRT3, CLDN11, EIF5A2, GPR160, LRRC31, LRRC34, LRRIQ4, MECOM, MYNN, PHC3, PRKCI, RPL22L1, SAMD7, SEC62, SKIL, SLC2A2, SLC7A14, TNIK

Column: 41467_2020_19949_MOESM11_ESM.xlsx-Supplementary_Data_8-Unnamed_27
Caption: −1, ≥ 1, or = 2, respectively. Significantly recurrent focal CNV regions (Supplementary Data **8**)  Supplementary Data 8
Genes (5): BCAT1, DNAI7, ETFRF1, IRAG2, KRAS

Column: 41467_2020_19949_MOESM11_ESM.xlsx-Supplementary_Data_8-Unnamed_36
Caption: −1, ≥ 1, or = 2, respectively. Significantly recurrent focal CNV regions (Supplementary Data **8**)  Supplementary Data 8
Genes (9): C2orf68, GGCX, MAT2A, RNF181, SFTPB, TMEM150A, USP39, VAMP5, VAMP8

Column: 41467_2020_19949_MOESM11_ESM.xlsx-Supplementary_Data_8-Unnamed_39
Caption: −1, ≥ 1, or = 2, respectively. Significantly recurrent focal CNV regions (Supplementary Data **8**)  Supplementary Data 8
Genes (62): ADCK5, ARHGAP39, BOP1, C8orf33, C8orf82, CATSPERQ, CCDC166, COMMD5, CPSF1, CYC1, DGAT1, EEF1D, EPPK1, EXOSC4, FBXL6, FOXH1, GFUS, GPAA1, GPT, GRINA, GSDMD, HGH1, HSF1, KIFC2, LRRC14, LRRC24, MAF1, MAPK15, MROH1, MROH6, NAPRT, NRBP2, OPLAH, PARP10, PLEC, PPP1R16A, PUF60, PYCR3, RECQL4, RPL8, SACK1H, SCRIB, SCRT1, SCX, SHARPIN, SLC33A2, SLC39A4, SLC52A2, SPATC1, TIGD5, TONSL, VPS28, WDR97, ZFTRAF1, ZNF16, ZNF250, ZNF251, ZNF34, ZNF517, ZNF623, ZNF7, ZNF707

Column: 41467_2020_19949_MOESM11_ESM.xlsx-Supplementary_Data_8-Unnamed_40
Caption: −1, ≥ 1, or = 2, respectively. Significantly recurrent focal CNV regions (Supplementary Data **8**)  Supplementary Data 8
Genes (24): AHRR, BRD9, CCDC127, CEP72, CLPTM1L, EXOC3, IRX4, LPCAT1, LRRC14B, MRPL36, NDUFS6, NKD2, PDCD6, PLEKHG4B, SDHA, SLC12A7, SLC6A18, SLC6A19, SLC6A3, SLC9A3, TERT, TPPP, TRIP13, ZDHHC11

Column: 41467_2020_19949_MOESM11_ESM.xlsx-Supplementary_Data_8-Unnamed_48
Caption: −1, ≥ 1, or = 2, respectively. Significantly recurrent focal CNV regions (Supplementary Data **8**)  Supplementary Data 8
Genes (9): ADSS1, AHNAK2, AKT1, CDCA4, CEP170B, CLBA1, PLD4, SIVA1, ZBTB42

Column: 41467_2020_19949_MOESM11_ESM.xlsx-Supplementary_Data_8-Unnamed_52
Caption: −1, ≥ 1, or = 2, respectively. Significantly recurrent focal CNV regions (Supplementary Data **8**)  Supplementary Data 8
Genes (24): ANKRD52, CDK2, CNPY2, COQ10A, CS, DGKA, ERBB3, ESYT1, IKZF4, MYL6, MYL6B, NABP2, PA2G4, PAN2, PMEL, PYM1, RAB5B, RNF41, RPL41, RPS26, SLC39A5, SMARCC2, SUOX, ZC3H10

Column: 41467_2020_19949_MOESM11_ESM.xlsx-Supplementary_Data_8-Unnamed_60
Caption: −1, ≥ 1, or = 2, respectively. Significantly recurrent focal CNV regions (Supplementary Data **8**)  Supplementary Data 8
Genes (17): AKR1C1, AKR1C2, AKR1C3, AKR1C4, AKR1C8, AKR1E2, ASB13, CALML3, CALML5, GDI2, KLF6, NET1, PFKP, PITRM1, TASOR2, TUBAL3, UCN3

Column: 41467_2020_19949_MOESM11_ESM.xlsx-Supplementary_Data_8-Unnamed_61
Caption: −1, ≥ 1, or = 2, respectively. Significantly recurrent focal CNV regions (Supplementary Data **8**)  Supplementary Data 8
Genes (9): CLEC14A, FOXA1, MBIP, MIPOL1, NKX2-1, NKX2-8, PAX9, SLC25A21, SSTR1

Column: 41467_2020_19949_MOESM11_ESM.xlsx-Supplementary_Data_8-Unnamed_62
Caption: −1, ≥ 1, or = 2, respectively. Significantly recurrent focal CNV regions (Supplementary Data **8**)  Supplementary Data 8
Genes (7): ASNS, BAIAP2L1, BHLHA15, BRI3, LMTK2, OCM2, TECPR1

Column: 41467_2020_19949_MOESM11_ESM.xlsx-Supplementary_Data_8-Unnamed_63
Caption: −1, ≥ 1, or = 2, respectively. Significantly recurrent focal CNV regions (Supplementary Data **8**)  Supplementary Data 8
Genes (17): ABHD11, BAZ1B, BCL7B, BUD23, CLDN3, CLDN4, DNAJC30, EIF4H, ELN, LAT2, LIMK1, METTL27, MLXIPL, STX1A, TBL2, TMEM270, VPS37D

Column: 41467_2020_19949_MOESM11_ESM.xlsx-Supplementary_Data_8-Unnamed_65
Caption: −1, ≥ 1, or = 2, respectively. Significantly recurrent focal CNV regions (Supplementary Data **8**)  Supplementary Data 8
Genes (6): FBXO17, MRPS12, NFKBIB, RINL, SARS2, SIRT2

Column: 41467_2020_19949_MOESM11_ESM.xlsx-Supplementary_Data_8-Unnamed_66
Caption: −1, ≥ 1, or = 2, respectively. Significantly recurrent focal CNV regions (Supplementary Data **8**)  Supplementary Data 8
Genes (14): APOC1, APOC2, APOC4, APOE, BCAM, BCL3, CBLC, CEACAM16, CEACAM19, CLPTM1, IGSF23, NECTIN2, PVR, TOMM40

Column: 41467_2020_19949_MOESM11_ESM.xlsx-Supplementary_Data_8-Unnamed_67
Caption: −1, ≥ 1, or = 2, respectively. Significantly recurrent focal CNV regions (Supplementary Data **8**)  Supplementary Data 8
Genes (29): ANG, ARHGEF40, CHD8, EDDM3A, EDDM3B, HNRNPC, METTL17, NDRG2, OR5AU1, OR6S1, PNP, RNASE1, RNASE10, RNASE11, RNASE12, RNASE13, RNASE2, RNASE3, RNASE4, RNASE6, RNASE7, RNASE8, RNASE9, RPGRIP1, SLC39A2, SUPT16H, TMEM253, TPPP2, ZNF219

Column: 41467_2020_19949_MOESM12_ESM.xlsx-Supplementary_Data_9-Unnamed_17
Caption: ≥ 1, or = 2, respectively. Significantly recurrent focal CNV regions (Supplementary Data 8, **9**)  Supplementary Data 9
Genes (42): ARID1A, AUNIP, CATSPER4, CD52, CEP85, CNKSR1, CRYBG2, DHDDS, EXTL1, FAM110D, GPATCH3, GPN2, HMGN2, KDF1, LDLRAP1, LIN28A, MACO1, MAN1C1, MTFR1L, NR0B2, NUDC, PAFAH2, PAQR7, PDIK1L, PIGV, RHCE, RHD, RPS6KA1, RSRP1, SELENON, SFN, SH3BGRL3, SLC30A2, STMN1, SYF2, TMEM50A, TRIM63, TRNP1, UBXN11, ZDHHC18, ZNF593, ZNF683

Column: 41467_2020_19949_MOESM12_ESM.xlsx-Supplementary_Data_9-Unnamed_18
Caption: ≥ 1, or = 2, respectively. Significantly recurrent focal CNV regions (Supplementary Data 8, **9**)  Supplementary Data 9
Genes (79): ABCG1, ADARB1, AGPAT3, AIRE, C21orf58, C2CD2, CBS, CFAP410, COL18A1, COL6A1, COL6A2, CRYAA, CSTB, DIP2A, DNMT3L, FTCD, GATD3, HSF2BP, ICOSLG, ITGB2, KRTAP10-1, KRTAP10-10, KRTAP10-11, KRTAP10-12, KRTAP10-2, KRTAP10-3, KRTAP10-4, KRTAP10-5, KRTAP10-6, KRTAP10-7, KRTAP10-8, KRTAP10-9, KRTAP12-1, KRTAP12-2, KRTAP12-3, KRTAP12-4, LRRC3, LSS, MCM3AP, MX1, MX2, NDUFV3, PCBP3, PCNT, PDE9A, PDXK, PFKL, PKNOX1, POFUT2, PRDM15, PRMT2, PTTG1IP, PWP2, RIPK4, RRP1, RRP1B, RSPH1, S100B, SIK1, SLC19A1, SLC37A1, SLX9, SPATC1L, SUMO3, TFF1, TFF2, TFF3, TMPRSS2, TMPRSS3, TRAPPC10, TRPM2, TSPEAR, U2AF1, UBASH3A, UBE2G2, UMODL1, WDR4, YBEY, ZBTB21

Column: 41467_2020_19949_MOESM12_ESM.xlsx-Supplementary_Data_9-Unnamed_19
Caption: ≥ 1, or = 2, respectively. Significantly recurrent focal CNV regions (Supplementary Data 8, **9**)  Supplementary Data 9
Genes (71): AP3S1, APC, ARB2A, ARSK, ATG12, CAMK4, CAST, CCDC112, CDO1, CHD1, COMMD10, DCP2, DMXL1, DTWD2, EFNA5, ELL2, EPB41L4A, ERAP1, ERAP2, FAM170A, FAM174A, FAM81B, FBXL17, FEM1C, FER, GIN1, GLRX, GPR150, HSD17B4, KCNN2, KIAA0825, LIX1, LNPEP, LVRN, MACIR, MAN2A1, MCC, MCTP1, NREP, NUDT12, PAM, PCSK1, PGGT1B, PJA2, POU5F2, PPIP5K2, REEP5, RFESD, RGMB, RHOBTB3, RIOK2, SEMA6A, SKIC3, SLC25A46, SLCO4C1, SLCO6A1, SLF1, SPATA9, SRP19, ST8SIA4, STARD4, TICAM2, TMED7, TMED7-TICAM2, TMEM232, TNFAIP8, TRIM36, TSLP, TSSK1B, WDR36, YTHDC2

Column: 41467_2020_19949_MOESM12_ESM.xlsx-Supplementary_Data_9-Unnamed_22
Caption: ≥ 1, or = 2, respectively. Significantly recurrent focal CNV regions (Supplementary Data 8, **9**)  Supplementary Data 9
Genes (8): GALR1, MBP, PTGR3, SALL3, SMIM21, TSHZ1, ZNF236, ZNF516

Column: 41467_2020_19949_MOESM12_ESM.xlsx-Supplementary_Data_9-Unnamed_25
Caption: ≥ 1, or = 2, respectively. Significantly recurrent focal CNV regions (Supplementary Data 8, **9**)  Supplementary Data 9
Genes (60): ACR, ADM2, ALG12, ARHGAP8, ARSA, ATXN10, BRD1, CDPF1, CELSR1, CERK, CHKB, CIMAP1B, CPT1B, CRELD2, DENND6B, FBLN1, GRAMD4, GTSE1, HDAC10, IL17REL, KIAA0930, KLHDC7B, LMF2, MAPK11, MAPK12, MAPK8IP2, MIOX, MLC1, MOV10L1, NCAPH2, NUP50, PANX2, PHF21B, PIM3, PKDREJ, PLXNB2, PPARA, PPP6R2, PRR5, PRR5-ARHGAP8, RABL2B, RIBC2, RTL6, SBF1, SCO2, SELENOO, SHANK3, SIRAL2, SMC1B, SYCE3, TAFA5, TBC1D22A, TRABD, TRMU, TTC38, TUBGCP6, TYMP, UPK3A, WNT7B, ZBED4

Column: 41467_2020_19949_MOESM12_ESM.xlsx-Supplementary_Data_9-Unnamed_28
Caption: ≥ 1, or = 2, respectively. Significantly recurrent focal CNV regions (Supplementary Data 8, **9**)  Supplementary Data 9
Genes (12): ACAD8, B3GAT1, GLB1L2, GLB1L3, IGSF9B, JAM3, NCAPD3, NTM, OPCML, SPATA19, THYN1, VPS26B

Column: 41467_2020_19949_MOESM12_ESM.xlsx-Supplementary_Data_9-Unnamed_32
Caption: ≥ 1, or = 2, respectively. Significantly recurrent focal CNV regions (Supplementary Data 8, **9**)  Supplementary Data 9
Genes (12): ABCA7, ARHGAP45, ATP5F1D, CBARP, CIRBP, CNN2, FAM174C, GPX4, MIDN, POLR2E, SBNO2, STK11

Column: 41467_2020_19949_MOESM12_ESM.xlsx-Supplementary_Data_9-Unnamed_33
Caption: ≥ 1, or = 2, respectively. Significantly recurrent focal CNV regions (Supplementary Data 8, **9**)  Supplementary Data 9
Genes (185): ACTC1, AFG2B, ANKRD63, APBA2, AQR, ARHGAP11A, ARHGAP11B, ATP10A, AVEN, B2M, BAHD1, BLOC1S6, BMF, BUB1B, C15orf62, CAPN3, CATSPER2, CCDC32, CCDC9B, CCNDBP1, CDAN1, CDIN1, CEP152, CHAC1, CHRFAM7A, CHRM5, CHRNA7, CHST14, CKMT1A, CKMT1B, COPS2, COXFA4L3, CTDSPL2, CTXN2, CYFIP1, DISP2, DLL4, DNAJC17, DPH6, DUOX1, DUOX2, DUOXA1, DUOXA2, DUT, EHD4, EID1, EIF2AK4, EIF3J, ELL3, EMC4, EMC7, ENTREP2, EPB42, EXD1, FAN1, FBN1, FMN1, FRMD5, FSIP1, GABRA5, GABRB3, GABRG3, GANC, GATM, GCHFR, GJD2, GOLGA6L1, GOLGA6L6, GOLGA8A, GOLGA8B, GOLGA8F, GOLGA8G, GOLM2, GPR176, GREM1, HAUS2, HERC2, HYPK, INO80, ITPKA, IVD, JMJD7, JMJD7-PLA2G4B, KATNBL1, KLF13, KNL1, KNSTRN, LCMT2, LPCAT4, LRRC57, LTK, MAGEL2, MAP1A, MAPDA, MAPKBP1, MEIS2, MFAP1, MGA, MKRN3, MTMR10, MYEF2, NDN, NDUFAF1, NIPA1, NIPA2, NOP10, NPAP1, NSMCE3, NUSAP1, NUTM1, OCA2, OIP5, OR4M2, OR4N4, OTUD7A, PAK6, PATL2, PDIA3, PGBD4, PHGR1, PLA2G4B, PLA2G4D, PLA2G4E, PLA2G4F, PLCB2, POTEB, PPIP5K1, PPP1R14D, RAD51, RASGRP1, RHOV, RMDN3, RPAP1, RPUSD2, RTF1, RYR3, SCG5, SECISBP2L, SEMA6D, SERF2, SERINC4, SHC4, SHF, SLC12A1, SLC12A6, SLC24A5, SLC28A2, SLC30A4, SNAP23, SNRPN, SNURF, SORD, SPG11, SPINT1, SPRED1, SPTBN5, SQOR, SRP14, STARD9, STRC, TERB2, TGM5, TGM7, THBS1, TJP1, TMCO5A, TMEM62, TMEM87A, TP53BP1, TRIM69, TRPM1, TSLIG3B, TTBK2, TUBGCP4, TUBGCP5, TYRO3, UBE3A, UBR1, VPS18, VPS39, WDR76, ZFYVE19, ZNF106, ZNF770, ZSCAN29

Column: 41467_2020_19949_MOESM12_ESM.xlsx-Supplementary_Data_9-Unnamed_34
Caption: ≥ 1, or = 2, respectively. Significantly recurrent focal CNV regions (Supplementary Data 8, **9**)  Supplementary Data 9
Genes (27): ACOT12, ADGRV1, ARB2A, ARRDC3, ATG10, CCNH, CETN3, CKMT2, COX7C, EDIL3, HAPLN1, LYSMD3, MBLAC2, MEF2C, MSH3, NR2F1, POLR3G, POU5F2, RASA1, RASGRF2, RPS23, SSBP2, TMEM161B, TMEM167A, VCAN, XRCC4, ZCCHC9

Column: 41467_2020_19949_MOESM12_ESM.xlsx-Supplementary_Data_9-Unnamed_36
Caption: ≥ 1, or = 2, respectively. Significantly recurrent focal CNV regions (Supplementary Data 8, **9**)  Supplementary Data 9
Genes (175): ABCA4, ABCD3, ADORA3, AGL, AHCYL1, AKNAD1, ALG14, ALX3, AMIGO1, AMPD1, AMPD2, AMY1A, AMY1B, AMY1C, AMY2A, AMY2B, AP4B1, ARHGAP29, ATP1A1, ATP5PB, ATXN7L2, BCAR3, BCAS2, BCL2L15, C1orf162, CAPZA1, CASQ2, CCDC18, CD101, CD2, CD53, CD58, CDC14A, CELSR2, CEPT1, CFAP276, CHI3L2, CHIA, CIMAP3, CLCC1, CNN3, COL11A1, CSDE1, CSF1, CTTNBP2NL, CYB561D1, DBT, DCLRE1B, DDX20, DENND2C, DENND2D, DIPK1A, DNTTIP2, DPH5, DPYD, DR1, DRAM2, EEIG2, ELAPOR1, EPS8L3, EVI5, EXTL2, F3, FNBP1L, FNDC7, FRRS1, GCLM, GDAP2, GNAI3, GNAT2, GPR61, GPR88, GPSM2, GSTM1, GSTM2, GSTM3, GSTM4, GSTM5, HAO2, HENMT1, HIPK1, HSD3B1, HSD3B2, IGSF3, INKA2, KCNA10, KCNA2, KCNA3, KCNC4, KCND3, LAMTOR5, LRIF1, LRIG2, LRRC39, MAB21L3, MAGI3, MAN1A2, MOV10, MTF2, MYBPHL, NBPF4, NBPF6, NGF, NHLH2, NRAS, NTNG1, OLFM3, OLFML3, OVGP1, PALMD, PHTF1, PLPPR4, PLPPR5, PPM1J, PRMT6, PROK1, PRPF38B, PSMA5, PSRC1, PTBP2, PTGFRN, PTPN22, RAP1A, RBM15, RHOC, RNPC3, RPL5, RSBN1, RTCA, RWDD3, S1PR1, SASS6, SIKE1, SLC16A1, SLC16A4, SLC22A15, SLC25A24, SLC30A7, SLC35A3, SLC44A3, SLC6A17, SLC71A1, SNX7, SORT1, SPAG17, ST7L, STRIP1, STXBP3, SYCP1, SYPL2, SYT6, TAF13, TAFA3, TBX15, TENT5C, TLCD4, TLCD4-RWDD3, TMED5, TMEM167B, TRIM33, TRIM45, TRMT13, TSHB, TSPAN2, TTF2, UBL4B, VANGL1, VAV3, VCAM1, VTCN1, WARS2, WDR3, WDR47, WDR77, WNT2B

Column: 41467_2020_19949_MOESM12_ESM.xlsx-Supplementary_Data_9-Unnamed_37
Caption: ≥ 1, or = 2, respectively. Significantly recurrent focal CNV regions (Supplementary Data 8, **9**)  Supplementary Data 9
Genes (36): AGXT, ANKMY1, ANO7, AQP12A, AQP12B, ATG4B, BOK, CAPN10, COPS9, D2HGDH, DTYMK, DUSP28, FARP2, GAL3ST2, GPC1, GPR35, HDAC4, HDLBP, ING5, KIF1A, MAB21L4, MTERF4, NDUFA10, NEU4, OR6B2, OR6B3, OTOS, PASK, PDCD1, PPP1R7, PRR21, RNPEPL1, SNED1, STK25, THAP4, TWIST2

Column: 41467_2020_19949_MOESM12_ESM.xlsx-Supplementary_Data_9-Unnamed_40
Caption: ≥ 1, or = 2, respectively. Significantly recurrent focal CNV regions (Supplementary Data 8, **9**)  Supplementary Data 9
Genes (65): APBB2, ARAP2, ATP10D, ATP8A1, BEND4, CHRNA9, CNGA1, COMMD8, CORIN, COX7B2, CWH43, DCAF4L1, DTHD1, FAM114A1, FRYL, GABRA2, GABRA4, GABRB1, GABRG1, GNPDA2, GRXCR1, GUF1, KCTD8, KLB, KLF3, KLHL5, LIAS, LIMCH1, N4BP2, NFXL1, NIPAL1, NSUN7, NWD2, OCIAD1, OCIAD2, PCDH7, PDS5A, PGCKA1, PGM2, PHOX2B, PTTG2, RBM47, RELL1, RFC1, RHOH, RPL9, SHISA3, SLAIN2, SLC10A4, SLC30A9, SMIM14, TBC1D1, TEC, TLR1, TLR10, TLR6, TMEM156, TMEM33, TXK, UBE2K, UCHL1, UGDH, WDR19, YIPF7, ZAR1

Column: 41467_2020_19949_MOESM12_ESM.xlsx-Supplementary_Data_9-Unnamed_41
Caption: ≥ 1, or = 2, respectively. Significantly recurrent focal CNV regions (Supplementary Data 8, **9**)  Supplementary Data 9
Genes (67): ADAMTS2, B4GALT7, BTNL3, BTNL8, BTNL9, CANX, CBY3, CLK4, CNOT6, COL23A1, DBN1, DDX41, DOK3, F12, FAM153A, FAM193B, FLT4, GFPT2, GMCL2, GRK6, GRM6, HNRNPAB, HNRNPH1, LMAN2, LTC4S, MAML1, MAPK9, MGAT1, MGAT4B, MRNIP, MXD3, N4BP3, NHP2, NSD1, OR2V2, OR2Y1, OR4F16, OR4F29, OR4F3, PDLIM7, PFN3, PHYKPL, PRELID1, PROP1, PRR7, RAB24, RACK1, RASGEF1C, RGS14, RMND5B, RNF130, RUFY1, SCGB3A1, SLC34A1, SQSTM1, TBC1D9B, TMED9, TRIM41, TRIM52, TRIM7, ZFP2, ZFP62, ZNF354A, ZNF354B, ZNF354C, ZNF454, ZNF879

Column: 41467_2020_19949_MOESM12_ESM.xlsx-Supplementary_Data_9-Unnamed_43
Caption: ≥ 1, or = 2, respectively. Significantly recurrent focal CNV regions (Supplementary Data 8, **9**)  Supplementary Data 9
Genes (14): C18orf54, CXXC1, DCC, DYNAP, ELAC1, MAPK4, MBD2, ME2, MEX3C, MRO, POLI, SKA1, SMAD4, STARD6

Column: 41467_2020_19949_MOESM12_ESM.xlsx-Supplementary_Data_9-Unnamed_49
Caption: ≥ 1, or = 2, respectively. Significantly recurrent focal CNV regions (Supplementary Data 8, **9**)  Supplementary Data 9
Genes (177): ACAA1, ACVR2B, ANKRD28, ARL8B, ARPC4, ARPC4-TTLL3, ARPP21, ATG7, ATP2B2, AZI2, BHLHE40, BRK1, BRPF1, BTD, CAMK1, CAND2, CAPN7, CAV3, CCDC174, CCR4, CCR8, CHCHD4, CHL1, CIDEC, CLASP2, CMC1, CMTM6, CMTM7, CMTM8, CNOT10, CNTN4, CNTN6, COLQ, CPNE9, CRBN, CRELD1, CRTAP, CSRNP1, CTDSPL, CX3CR1, DAZL, DCLK3, DLEC1, DPH3, DYNC1LI1, EAF1, EDEM1, EFHB, EMC3, EOMES, EPM2AIP1, EXOG, FAM194C, FANCD2, FANCD2OS, FBLN2, FBXL2, FGD5, GADL1, GALNT15, GHRL, GLB1, GOLGA4, GORASP1, GPD1L, GRIP2, GRM7, HACL1, HDAC11, HRH1, IL17RC, IL17RE, IL5RA, IQSEC1, IRAK2, ITGA9, ITPR1, JAGN1, KAT2B, KCNH8, LHFPL4, LMCD1, LRRC3B, LRRFIP2, LRRN1, LSM3, METTL6, MKRN2, MLH1, MOBP, MRPS25, MTMR14, MYD88, NEK10, NGLY1, NKIRAS1, NR1D2, NR2C2, NUP210, OGG1, OSBPL10, OXNAD1, OXSM, OXSR1, OXTR, PDCD6IP, PLCD1, PLCL2, PP2D1, PPARG, PRRT3, RAB5A, RAD18, RAF1, RARB, RBMS3, RBSN, RFTN1, RPL15, RPL32, RPSA, RPUSD3, SATB1, SCN10A, SCN11A, SCN5A, SEC13, SETD5, SETMAR, SGO1, SH3BP5, SLC22A13, SLC22A14, SLC25A38, SLC4A7, SLC6A1, SLC6A11, SLC6A6, SRGAP3, SSUH2, STAC, STT3B, SUMF1, SUSD5, SYN2, TADA3, TAMM41, TATDN2, TBC1D5, TGFBR2, THRB, THUMPD3, TIMP4, TMEM40, TMEM43, TMPPE, TOP2B, TRANK1, TRIM71, TRNT1, TSEN2, TTC21A, TTLL3, UBE2E1, UBE2E2, UBP1, VGLL4, VHL, VILL, WDR48, WNT7A, XIRP1, XPC, XYLB, ZCWPW2, ZNF385D, ZNF860

Column: 41467_2020_19949_MOESM12_ESM.xlsx-Supplementary_Data_9-Unnamed_50
Caption: ≥ 1, or = 2, respectively. Significantly recurrent focal CNV regions (Supplementary Data 8, **9**)  Supplementary Data 9
Genes (284): ADGRB3, AFG1L, AHI1, AK9, AKAP7, AKIRIN2, ALDH8A1, AMD1, ANKRD6, ARFGEF3, ARG1, ARHGAP18, ARMC2, ASCC3, ASF1A, ATG5, B3GAT2, BACH2, BAG2, BCKDHB, BCLAF1, BEND3, BEND6, BMP5, C6orf163, C6orf58, CALHM4, CALHM5, CALHM6, CASP8AP2, CCN2, CCN6, CCNC, CD109, CD164, CDC40, CDC50A, CDK19, CENPW, CEP162, CEP57L1, CEP85L, CFAP206, CGA, CGAS, CLVS2, CNR1, COL10A1, COL12A1, COL19A1, COL21A1, COL9A1, COQ3, COX7A2, CTAGE9, CYB5R4, DCBLD1, DDO, DDX43, DOP1A, DPPA5, DSE, DST, ECHDC1, EEF1A1, ELOVL4, ENPP1, ENPP3, EPB41L2, EPHA7, EYA4, EYS, FABP7, FAM135A, FAM162B, FAM184A, FAM229B, FAXC, FBXL4, FHL5, FIG4, FILIP1, FOXO3, FRK, FUT9, FYN, GABRR1, GABRR2, GFRAL, GJA1, GJA10, GJB7, GOPC, GPR6, GPR63, GPRC6A, GRIK2, GTF3C6, HACE1, HBS1L, HCRTR2, HDAC2, HDDC2, HEY2, HINT3, HMGCLL1, HMGN3, HS3ST5, HSF2, HTR1B, HTR1E, IBTK, IFNGR1, IL20RA, IL22RA2, IMPG1, IRAK1BP1, KCNQ5, KHDC1, KHDC1L, KHDC3L, KHDRBS2, KIAA0408, KIAA1586, KLHL32, KPNA5, L3MBTL3, LAMA2, LAMA4, LCA5, LGSN, LIN28B, LMBRD1, LYRM2, MAN1A1, MANEA, MAP3K5, MAP3K7, MAP7, MARCKS, MCHR2, MCM9, MDN1, ME1, MED23, METTL24, MICAL1, MLIP, MMS22L, MOXD1, MRAP2, MTCL3, MTFR2, MTO1, MTRES1, MYB, MYO6, NCOA7, NDUFAF4, NKAIN2, NR2E1, NT5DC1, NT5E, NUS1, OGFRL1, OLIG3, OOEP, OR2A4, ORC3, OSTM1, PBOV1, PDE7B, PDSS2, PERP, PEX7, PGM3, PHF3, PHIP, PKIB, PLN, PM20D2, PNISR, PNRC1, POPDC1, POPDC3, POU3F2, PPIL6, PRDM1, PRDM13, PREP, PRIM2, PRSS35, PTP4A1, PTPRK, QRSL1, RAB23, RARS2, REV3L, RFPL4B, RFX6, RIMS1, RIPPLY2, RNF146, RNF217, RNGTT, ROS1, RPF2, RPS12, RRAGD, RSPH4A, RSPO3, RTN4IP1, RWDD1, RWDD2A, SACK1B, SAMD3, SCML4, SDHAF4, SEC63, SENP6, SERINC1, SESN1, SGK1, SH3BGRL2, SIM1, SLC16A10, SLC17A5, SLC18B1, SLC22A16, SLC2A12, SLC35A1, SLC35D3, SLC35F1, SLC60A2, SMAP1, SMIM8, SMPD2, SMPDL3A, SNAP91, SNX14, SNX3, SOBP, SPACA1, SRSF12, STX7, SYNCRIP, TAAR1, TAAR2, TAAR5, TAAR6, TAAR8, TAAR9, TBC1D32, TBPL1, TBX18, TCF21, TENT5A, THEMIS, TINAG, TMEM200A, TMEM244, TNFAIP3, TPBG, TPD52L1, TRAF3IP2, TRAPPC3L, TRDN, TRMT11, TSPYL1, TSPYL4, TTK, TUBE1, UBE2J1, UBE3D, UFL1, USP45, VGLL2, VNN1, VNN2, WASF1, ZBTB24, ZNF292, ZNF451, ZUP1
